Gene lists read by software from the paper's tables and supplementary files (Rummagene). Names were converted to human gene symbols, whatever the organism studied; row order is not kept.

Genes (89): FRMD1 CAPZB INPP5F OSBPL9 GOLPH3 SEPTIN4 PEX1 FERMT2 APBA1 CLINT1 WDFY3 HGS PI4K2A PITPNB SNX2 MSN AP2M1 GGA1 EXOC7 PIP4P1 PLCB4 PIP4K2B PIK3C2A PIK3R3 PTEN ITPR1 SNX27 ABL2 SNX17 TRPM3 EPN1 WDFY2 FIG4 RBSN PLEKHF2 PIP5K1A CADPS PDPK1 RABEP1 FCHO2 AKT2 PIK3C3 ANKFY1 DDHD2 SNX16 IQSEC1 NOX5 NF2 CORO1C KIF16B MTMR9 PIKFYVE TRIP10 FRS2 AP1G1 NISCH SACM1L PI4KA PLCG1 PIK3CD PICALM MTMR4 PITPNC1 SNX18 SNX6 UVRAG WIPI2 PLCB1 INPP5K SH3GL3 SYNJ1 ANLN CLTC INPP4A PI4KB ZFYVE16 DNM1 PITPNM2 MCOLN3 SHC1 MTMR2 OSBPL2 CLTB KCNJ2 INPP5B NUMBL MON1A INPP5E MYD88
Column: elife-55793-supp1.xlsx-Sheet1-Closest_human_ortholog
Caption: of the 103 annotated genes that could regulate PI signaling (Balakrishnan et al., 2015; **Supplementary file 1**)  List of all 103 Drosophila PI-signaling genes against which dgRNAs have been generated.The table indicates the CG numbers, gene names and what chromosome each of the genes are located on. For the phosphoinositide binding proteins, the various phosphoinositides either established or predicted to bind each protein have been listed. The table also has the closest human orthologs and associated human diseases from the Online Mendelian Inheritance in Man (OMIM) database indicated. The sequences of gRNA one and gRNA two for each gene are listed along with the size of the genomic deletion expected from these gRNA combinations, and the actual size of genomic deletion obtained in flies when crossed to Act5c-Cas9. The phenotypes obtained when these genes were deleted specifically in the eye and the efficiency (in terms of absolute numbers of flies with deletion as compared to total number of F2 flies) of whole fly gene knockout generation using either Vasa-Cas9, Act5c-Cas9 or Nos-Cas9 has been mentioned

Paper: PMC7771963
